Paper: PMC9853064 (part 2 of 11)
Source: Rummagene, which extracts columns of genes from supplementary tables. Genes are given as human symbols even where the study used another organism, and not in the table's order.

Column: DataSheet_2.xlsx-c0-gene
Caption: as determined by Seurat’s FindAllMarkers, across all clusters. Complete gene lists are given in **Supplementary File 2**  Click here for additional data file
Genes (842): AAK1, AANAT, ABCA1, ABCA3, ABCC5, ABCD1, ABCG1, ABHD12, ABI3, ABR, ABTB1, ACADM, ACLY, ACO1, ACP2, ACP5, ACSF2, ACSS1, ACSS3, ADA, ADAM10, ADAM9, ADCY7, ADGRE5, AGPAT1, AGPAT5, AGTRAP, AHCY, AIF1, AK3, AKAP1, AKAP10, AKAP7, AKAP9, AKIRIN2, AKR1A1, AKR1B1, ALDH1A1, ALG6, ALOX5, AMDHD2, AMER1, ANK3, ANKRD11, ANKRD12, AOAH, AOC1, AP1B1, AP2S1, APLP1, APLP2, APOE, APOO, APP, APPL2, ARGLU1, ARHGAP12, ARHGAP17, ARHGAP25, ARHGAP5, ARHGEF12, ARHGEF2, ARID5A, ARL11, ARL5A, ARL6IP5, ARMCX3, ARPIN, ARRDC3, ARSK, ASAH1, ASB3, ASB9, ASH1L, ASPA, ATF5, ATG4C, ATOSA, ATOX1, ATP13A2, ATP13A3, ATP2A3, ATP5PB, ATP6AP1, ATP6AP2, ATP6V0A1, ATP6V0B, ATP6V0D2, ATP6V1G1, ATP7A, ATRAID, ATRN, ATXN2, ATXN2L, AXL, AZI2, B3GNT3, BAG2, BAIAP2, BANK1, BCAM, BCAP31, BCL3, BCO2, BDH2, BFAR, BLTP2, BLVRA, BLVRB, BMP2K, BOD1L1, BRI3, BRMS1, BSG, BTBD7, C1GALT1, C1QA, C1QB, C1QC, C2CD2L, C3AR1, C5AR1, CADM1, CALU, CANX, CAPN15, CARD11, CARD6, CAT, CBLB, CCDC102A, CCDC107, CCDC126, CCDC152, CCDC186, CCDC32, CCDC47, CCDC93, CCL8, CCR1, CCSER1, CD14, CD19, CD2, CD22, CD2AP, CD300H, CD300LG, CD302, CD38, CD53, CD63, CD68, CD72, CD82, CD84, CD86, CD9, CDC42BPB, CDHR1, CEACAM1, CEP120, CEP350, CEPT1, CERS2, CFI, CFP, CHCHD10, CHST2, CHSY1, CITED4, CLCC1, CLCN6, CLCN7, CLDN1, CLEC4F, CLEC7A, CLN3, CLN8, CLPTM1L, CMIP, CNDP2, CNN3, CNPY3, CNTLN, COMMD3, COXFA4, CPEB4, CPPED1, CREG1, CRK, CRYBG3, CRYL1, CSF1R, CTNNB1, CTNNBL1, CTNS, CTSA, CTSC, CTSD, CTSF, CTSS, CTSZ, CTTNBP2, CTTNBP2NL, CXCL16, CYB561A3, CYBB, CYFIP1, CYP2U1, CYP4V2, DAB2, DBNDD2, DDX5, DENND1A, DENND3, DHRS3, DIP2B, DLC1, DLL1, DNAJC16, DNASE1L3, DNASE2, DNER, DNLZ, DOCK11, DOCK2, DPP7, DPY19L1, DRAM1, DRAM2, DST, DTNBP1, DUSP3, DUSP6, DYSF, EEPD1, EHBP1L1, EHF, EIF2AK2, EIF2AK3, EIF4G3, EML2, EML4, ENPP2, ENTPD1, ENTPD8, EPB41L2, EPB41L3, EPHA2, EPN1, ERBIN, ETS2, ETV1, EVL, EXT1, EYA3, F8, FAM111B, FAM174A, FAM181B, FAM50A, FAM78A, FBXL20, FBXW11, FCGR1A, FCGR3A, FCGRT, FCHO2, FCRL1, FES, FHAD1, FHIP2A, FHOD1, FKBP14, FLI1, FMNL2, FNDC3A, FNDC3B, FNIP1, FOLR2, FOXN3, FRMD4A, FRMD4B, FTL, FUCA1, FYB1, GAB1, GALNT1, GANAB, GAS2L1, GAS6, GAS7, GBP4, GCC2, GCNT1, GDA, GGCX, GHDC, GLB1, GLG1, GLMP, GLUL, GNAS, GNPDA1, GNPTAB, GNS, GOLGA4, GPNMB, GPR155, GPR171, GPR34, GPR87, GRAP, GRINA, GRK5, GRN, GSDMD, GSTT1, GUSB, GYPC, HACD3, HADH, HAVCR2, HEATR3, HEBP1, HERPUD1, HES1, HEXA, HEXB, HIVEP3, HLTF, HMOX1, HPS3, HPSE, HSF4, HSPE1, HTRA1, ICOS, IFI44L, IFI6, IFNAR2, IFNGR1, IGF1, IGF2R, IGFALS, IKBKE, IL10, IL18, IL2RG, IL6R, IL6ST, INPP4A, INPPL1, IQGAP2, IRF2BP2, IRF7, IRF9, ITCH, ITGA9, ITGAM, ITGAV, ITM2B, ITPRID2, ITSN1, JAK1, JAML, JKAMP, KANK1, KAT6B, KIAA0513, KIRREL2, KLF11, KLHL24, KLHL7, LAMP1, LAMTOR2, LAPTM4A, LAPTM5, LAT, LAT2, LCORL, LCP2, LDAF1, LDLR, LDLRAP1, LENG8, LEPROT, LEPROTL1, LGALS3, LGALS3BP, LGALS8, LGALS9, LHFPL2, LIPA, LMO4, LNPK, LPGAT1, LRP10, LRRC25, LRRC8D, LTBP1, LY9, LYSET, M6PR, MACF1, MAEA, MAFG, MALSU1, MAN1C1, MAN2B1, MAP2, MAP2K6, MAPKAPK3, MARCHF1, MARCHF3, MAT2A, MAT2B, MCF2L, MCOLN1, MED25, MERTK, MESD, MFAP3, MFSD11, MFSD8, MGA, MGAT1, MGAT2, MICAL1, MILR1, MITF, MKNK1, MLXIP, MMP14, MMRN1, MOSPD2, MRAS, MS4A7, MSR1, MX2, MYLIP, MYO5A, MYO5C, NAAA, NABP1, NAGK, NAGLU, NAIP, NBR1, NCEH1, NCF1, NCK1, NCOA1, NCSTN, NDST1, NDUFA11, NECTIN1, NEU1, NFE2L2, NIN, NKG7, NOL8, NPC1, NPC2, NQO2, NR1H3, NRTN, NUDT9, NUPR1, OCIAD1, OCRL, OSBPL11, OSBPL1A, OSTM1, OTUD4, OXA1L, P2RX4, P3H1, P4HA1, PAG1, PANK2, PAOX, PARVB, PATL1, PAXBP1, PCF11, PCMTD1, PCNT, PDGFB, PDIA3, PDIA5, PDXK, PEA15, PECAM1, PEDS1, PEPD, PGM2, PGPEP1, PHACTR2, PHACTR4, PHF3, PHTF2, PIK3C2A, PIK3CD, PIK3CG, PIR, PKIB, PLA2G15, PLA2G4A, PLA2R1, PLAC8, PLAGL1, PLAU, PLAUR, PLCL1, PLD1, PLD3, PLEKHF2, PLEKHM1, PLEKHO2, PLGRKT, PLIN3, PLOD1, PLTP, PLXNA2, PLXNB2, PMEPA1, PNN, PODNL1, POFUT2, PPARD, PPARG, PPDPF, PPFIBP2, PPIC, PPIG, PPP1R37, PPP2R5C, PPT1, PRCP, PRDM1, PRDX1, PRKACB, PRKAR2B, PRNP, PROCA1, PRP4K, PRPF38B, PRXL2C, PSAP, PSTPIP2, PTAFR, PTCH1, PTGER4, PTP4A2, PTPN6, PTPRCAP, PTPRJ, PTTG1IP, PUM1, PURA, PUS1, PXDC1, PYROXD2, QKI, RAB11FIP5, RAB12, RAB18, RAB1A, RAB20, RAB35, RAB42, RALBP1, RAMP1, RAPGEF2, RARRES1, RARRES2, RASA3, RASAL2, RBM26, RBM47, RBMX2, RCN1, RCSD1, RELL1, RENBP, REPS1, RESF1, RETREG2, RGL1, RGL2, RGP1, RHBDF2, RHOQ, RIN2, RIPK1, RIPOR1, RNASE6, RNASET2, RNF122, RNF128, RNF130, RNF135, RNF168, RNF216, RRBP1, RREB1, RUBCNL, RUFY3, SAMD4A, SAMD8, SARAF, SASH1, SAT1, SBF2, SCAMP1, SCAMP2, SCAMP5, SCARB1, SCIN, SCPEP1, SCYL3, SDC3, SDC4, SDF4, SDHD, SDK1, SEC14L1, SELENOP, SELL, SEMA4A, SERINC1, SESN1, SFMBT2, SFT2D1, SGK3, SGMS1, SGPL1, SGSH, SIPA1L2, SIRPA, SIRT2, SLAMF6, SLC12A7, SLC15A3, SLC1A3, SLC25A13, SLC26A2, SLC29A1, SLC29A3, SLC2A1, SLC30A1, SLC31A2, SLC35D2, SLC35F6, SLC37A2, SLC37A3, SLC38A2, SLC38A6, SLC39A10, SLC3A2, SLC40A1, SLC43A1, SLC43A2, SLC46A1, SLC49A4, SLC4A7, SLC52A2, SLC61A1, SLC66A1, SLC66A2, SLC6A9, SLC7A7, SLC8A1, SLC8B1, SLC9A6, SLC9A9, SLCO2B1, SLF2, SMAD5, SMAP2, SMARCA1, SMC5, SMG8, SMPDL3A, SMS, SNCA, SNX24, SNX29, SNX5, SORBS3, SORL1, SPART, SPATS2L, SPIC, SPIRE2, SPPL2A, SRGAP1, SRRM2, SS18, SSBP4, SSH3, ST3GAL5, STAB1, STARD7, STAT1, STIMATE, STING1, STRN3, STT3A, STX12, STX7, SUCNR1, SUSD6, SYNE2, SYS1, TAF2, TAP1, TAX1BP1, TBC1D12, TBC1D9B, TBXAS1, TCF3, TCF4, TCF7L2, TCFL5, TCN2, TENT5A, TESK2, TEX12, TEX2, TEX261, TFE3, TFEC, TGFBI, TGFBR2, TIMD4, TIMM44, TIMM8B, TIMP2, TLK1, TLR4, TLR6, TLR7, TM9SF2, TMBIM6, TMCC1, TMCO1, TMCO6, TMEM106C, TMEM134, TMEM135, TMEM140, TMEM158, TMEM160, TMEM163, TMEM168, TMEM268, TMEM37, TMEM50A, TMEM51, TMEM63A, TMEM86A, TMEM87A, TMEM9B, TMIGD3, TNFAIP3, TNFRSF10D, TNFRSF1A, TNFRSF21, TNFSF12, TNRC18, TNRC6A, TNS3, TOR1A, TOR1AIP1, TOR1B, TOR3A, TP53INP1, TPD52, TPD52L2, TPP1, TRADD, TRAF3, TRIP11, TRMT13, TRNAU1AP, TRPM2, TRPS1, TSPAN11, TSPAN13, TSPAN4, TSPAN7, TSPAN9, TTC14, TTC17, TTYH2, TTYH3, TWSG1, TXNDC12, UAP1L1, UBL3, UBN2, UGCG, ULK1, ULK2, UNC50, UNC93B1, USO1, USP33, USP36, UTP3, UTP6, VAV1, VAV3, VCAM1, VKORC1, VMAC, VPS13C, WASF2, WASHC5, WDFY3, WDR11, WDR46, WDR91, WHR1, WWP1, YTHDC2, ZBTB24, ZEB2, ZFP36L2, ZFYVE16, ZFYVE21, ZMIZ2, ZMYM6, ZMYND11, ZNF106, ZNF292, ZNF827, ZNHIT6, ZNRF2

Column: DataSheet_2.xlsx-c1-gene
Caption: as determined by Seurat’s FindAllMarkers, across all clusters. Complete gene lists are given in **Supplementary File 2**  Click here for additional data file
Genes (629): ABAT, ABCG2, ACP5, ADGRG5, ADH5, ADK, ADRB3, AFF3, AFG1L, AGGF1, AHCYL1, ALDH2, ALDH3A2, ALYREF, ANAPC11, ANAPC13, ANGPT2, ANP32B, ANPEP, ANTKMT, ANXA5, ANXA6, AP1M1, APH1A, APOL3, APRT, APTX, ARF5, ARHGAP18, ARHGAP4, ARHGDIA, ARHGEF26, ARL2, ARL5A, ARPC2, ARPC3, ARPC5, ARPIN, ATAD1, ATF6B, ATIC, ATM, ATOX1, ATP10D, ATP2B1, ATP5F1C, ATP5F1E, ATP5IF1, ATP5MC1, ATP5MC2, ATP5MC3, ATP5PD, ATP6V0A2, ATP6V0A4, ATP6V1F, ATXN10, BATF3, BAZ1A, BCAP31, BCL6, BCL7C, BFSP2, BIN1, BLOC1S1, BLOC1S2, BPNT1, BRK1, BTF3, C1QBP, CADM1, CALML4, CAPRIN1, CASP6, CAST, CAT, CCND1, CCND2, CCNG1, CCR5, CCS, CCT3, CCT4, CCT5, CCT7, CD164L2, CD1D, CD2AP, CD74, CD84, CD86, CDC42BPB, CDC42EP2, CDK2AP1, CDK2AP2, CERK, CETN3, CHMP6, CHP1, CIAO2A, CIB1, CISD2, CLCN1, CLCN6, CLEC9A, CLIC1, CLTA, CMAS, CMBL, CNBP, CNPY2, CNRIP1, COMT, COPE, COPG2, CORO1A, COX7A2L, COX7B, CRTAM, CS, CSRP1, CST3, CTNND1, CUTC, CUX1, CXCL10, CXCR3, CYFIP2, CYSTM1, CZIB, DBI, DBN1, DCAF7, DCP1B, DCPS, DCTN2, DDX17, DDX46, DESI2, DGUOK, DNAJA1, DNAJC10, DNASE1L3, DOCK1, DOCK5, DOCK7, DOCK8, DOP1B, DPCD, DPF2, DPP4, DPYSL2, DRAP1, DRC10, DSE, DUSP11, DUT, ECE1, EEF1B2, EEF1D, EEF2, EID1, EIF2AK4, EIF2S1, EIF3G, EIF3I, EIF3L, EIF3M, EIF4B, ELMO1, ELOVL5, EMC6, EMC9, ENO3, EPHX1, EPRS1, ERCC1, ERCC3, ERCC6L2, ERH, ERICH5, ERO1A, ERP29, ESAM, ESD, ESYT1, ETV1, EVI2A, EVI2B, EVL, F11R, FAHD2A, FAIM, FAM110A, FAM167A, FAM241A, FAM78A, FBL, FCF1, FES, FGD2, FKBP3, FLOT2, FMNL2, FNBP1L, FOXN3, FXYD5, FXYD6, FZD4, GART, GCAT, GCSAM, GCSH, GGTA1, GKAP1, GLRX, GLRX3, GLTP, GMDS, GMIP, GNA15, GNAI2, GNB2, GNB4, GNL3, GPR171, GPR65, GRAMD1A, GSDMD, GSN, GSPT1, GSTK1, GTF2H5, GUK1, H2AJ, H2BC5, H3-3A, HACD4, HAVCR2, HERPUD1, HINT1, HINT2, HMGA1, HMGB1, HMGN1, HNRNPA1, HPCAL1, HPS4, HPS5, HSD17B10, HSD17B11, HSP90AB1, HVCN1, HYCC1, HYPK, ID2, IDH1, IDH2, IDH3A, IFI27L2, IFITM1, IFNGR1, IFRD1, IL16, IL20RA, ILF2, IMPA1, INPP5D, INTS3, IRF8, ISG20, ITFG1, ITGA5, ITGAL, ITGB7, JAML, JPT1, KAT8, KCNK12, KDM5B, KIF2A, KIF5C, KLRG1, LAPTM4B, LASP1, LCLAT1, LCP1, LDHB, LGALS1, LMBRD1, LMO2, LPAR6, LPXN, LRCH1, LRRC1, LRRC57, LRRK2, LSM5, LSM7, LSMEM1, LY6E, LY86, LY9, LY96, LYNX1, MACROH2A1, MAGOH, MALSU1, MANF, MAP2K1, MAP3K20, MAP3K4, MARCHF3, MATN2, MCTS1, MDH1, MDH2, MED30, MEN1, MGST3, MICU2, MIF, MLEC, MMADHC, MPHOSPH9, MPND, MPP1, MSRA, MT1E, MT2A, MT3, MTCH2, MTF2, MTHFD2, MTPN, MVB12A, MYC, MYCL, MYH10, MYO1F, MYOF, NAAA, NACA, NANS, NAP1L1, NAP1L4, NAPSA, NCBP2, NDUFA2, NDUFA5, NDUFAF3, NDUFB1, NDUFB10, NDUFS5, NDUFV2, NDUFV3, NEDD9, NET1, NFE2L1, NGF, NGLY1, NHP2, NISCH, NLRP1, NME1, NME2, NMT1, NT5C, NUDC, NUDT2, NUDT3, NUDT5, NUP133, NUP210, OSTC, OXCT1, P2RY6, PAFAH1B3, PAICS, PAK1, PALM2AKAP2, PARM1, PARVG, PBDC1, PBRM1, PCDHAC2, PCSK6, PCYT1A, PDCD7, PDE3B, PDIA3, PDLIM2, PDXP, PEBP1, PFDN4, PFDN6, PGLS, PHB1, PHPT1, PHYHD1, PI4K2A, PIEZO1, PIGY, PIK3CG, PITPNA, PKIA, PLA2G7, PLAC8, PLBD1, PLCB2, PLCB4, PLD4, PLEKHO1, PLEKHO2, PLP2, PLPP1, POLB, POLR2G, POLR2H, PPIB, PPM1J, PPP1CA, PPP1CB, PPP1R14A, PPP1R14B, PPP1R16B, PPP1R35, PPP1R9A, PPP2R1B, PPP2R2A, PPP6R2, PPT1, PPT2, PRCP, PRKCQ, PRKD3, PRPSAP1, PRPSAP2, PRR5L, PSAP, PSMA4, PSMA5, PSMA6, PSMA7, PSMB1, PSMB10, PSMB3, PSMB4, PSMB6, PSMB7, PSMB8, PSMB9, PSMC5, PSMD1, PSME1, PSME2, PSTPIP1, PTK2, PTPRE, PWP1, PYCARD, PYCR3, QDPR, RAB11A, RAB22A, RAB30, RAB32, RAB33B, RAB4B, RAB7B, RABAC1, RAC1, RALA, RALB, RALY, RBM8A, RCBTB2, REX1BD, RGS10, RGS3, RICTOR, RNF44, RNH1, ROGDI, RPRD1A, RSL1D1, RTRAF, RUBCNL, SCAF11, SCAND1, SEC13, SEC61G, SELENOK, SEM1, SEMA4A, SEPTIN6, SERPINE1, SETX, SH3BGRL3, SH3BP1, SHTN1, SIPA1, SLAMF6, SLAMF7, SLAMF8, SLC12A9, SLC25A17, SLC25A4, SLC27A3, SLC4A7, SLC66A3, SLK, SMAD5, SMARCA4, SMCO4, SNCA, SND1, SNRPB2, SNRPD2, SNRPF, SNRPG, SNU13, SNX1, SNX17, SNX22, SNX3, SPCS3, SPINT2, SPOCK2, SRBD1, SRP72, SSB, ST13, ST3GAL2, ST3GAL5, STOM, STT3A, STX18, STX3, STX8, SUCLG1, SYNGR3, SYT5, TAGAP, TALDO1, TAP1, TAP2, TARDBP, TBC1D10C, TBC1D14, TBC1D9, TBCA, TCEAL8, TCN2, TFCP2, TIFAB, TIPE2, TLR3, TMA7, TMEM109, TMEM11, TMEM120A, TMEM132A, TMEM160, TMEM179B, TMEM35B, TMEM50B, TMEM70, TNFAIP8, TOMM20, TOMM22, TOX, TPRKB, TRIO, TRIT1, TRMT112, TSC22D1, TSPAN12, TSPAN15, TSTD1, TSTD3P, TTLL1, TXNDC16, TXNDC17, UAP1, UBE2E3, UBE2G2, UBE2V1, UBE2Z, UBL4A, UBN1, UBR5, UBTD1, UCHL3, UCP2, UQCC2, USP22, UST, UTP14A, VAC14, VAMP8, VASH1, VCP, VDAC1, VDAC2, VIP, VPS26A, VPS36, VRK2, VTI1B, WDFY4, WDR3, WDR55, WDR81, WEE1, XPC, XTBD1, XXYLT1, YIF1B, YWHAB, YWHAE, ZMYND8, ZNF365, ZNF366, ZNF385A, ZNF652, ZNF711, ZNF800, ZNHIT1, ZYX

Column: DataSheet_2.xlsx-c2-gene
Caption: as determined by Seurat’s FindAllMarkers, across all clusters. Complete gene lists are given in **Supplementary File 2**  Click here for additional data file
Genes (528): A2M, ABR, ACSL4, ACVRL1, ADAMTS2, ADGRE5, ADSS2, AGTRAP, AHCY, AHNAK, AIF1, AK2, AKAP7, AKR7A2, ALDH2, ALDH9A1, ALDOA, AMDHD2, ANXA1, ANXA3, ANXA5, AOAH, APBB1IP, APH1A, APRT, ARAF, ARAP2, ARHGAP25, ARHGEF10L, ARL14EP, ARL4A, ARRB2, ARRDC4, ASRGL1, ATG3, ATP13A2, ATP1A1, ATP1B3, ATP5F1B, ATP5F1D, ATP5ME, ATP6V0E1, ATP7A, B3GNT3, BAG3, BAK1, BATF2, BCL2L15, BIN2, BLVRB, BNIP2, BNIP3L, BTG3, BTK, BZW1, C1R, C2, C3, C3AR1, CALCOCO2, CALHM6, CALM1, CAPG, CAPN2, CASP4, CAST, CCDC32, CCDC69, CCDC82, CCDC88C, CCPG1, CD180, CD1A, CD1E, CD200R1L, CD300A, CD300H, CD37, CD47, CD55, CD72, CDC40, CDH10, CDKN1B, CEBPD, CERS2, CFD, CFP, CHCHD10, CHCHD2, CHD1, CHI3L1, CHMP2A, CHP1, CHPT1, CISD2, CITED2, CKB, CLEC12A, CLEC4A, CLEC4D, CLEC4E, CLEC5A, CLEC6A, CLEC7A, CMBL, CNOT6L, CNPY3, COLGALT1, COMMD9, COX5A, COX5B, COX6A1, COX7A2, COX8A, CREBL2, CSF1, CSF1R, CSF3R, CSK, CTDSP2, CTSS, CX3CR1, CXCL10, CXCR4, CYB5R3, CYBA, CYBB, CYC1, CYCS, CYP27A1, CYRIA, CYTH4, DAGLB, DAZAP2, DBNL, DDB2, DDX52, DENND10, DERA, DNAJC1, DNAJC13, DOK2, DPYD, DR1, DUSP1, DUSP2, DUSP6, ECE1, ECHS1, EEF1E1, EGLN1, EHD4, EIF4EBP1, EMILIN2, EMP3, ENO1, ENO3, ENPP5, ENY2, EOGT, ERBIN, ESRRA, F13A1, F5, FBXL5, FCER1G, FCER2, FCGR3A, FCHO2, FCN1, FDX1, FGL2, FGR, FHL3, FKBP1A, FKBP5, FLI1, FOS, FTH1, FYN, GABARAP, GALNT1, GALNT3, GAS7, GBP2, GBP4, GBP5, GDA, GLIPR1, GLIPR2, GLRX, GLS, GLUD1, GMFG, GNB2, GNG11, GNG7, GNPTAB, GPI, GPX1, GRAMD1C, GRB2, GSAP, H2BC3, HCK, HES1, HIPK3, HK3, HNMT, HNRNPF, HPRT1, HSPA1A, HSPA6, IER3IP1, IER5L, IFI30, IFI35, IFI44L, IFIT1, IFIT2, IFIT3, IFIT5, IFITM3, IFNGR1, IFT27, IGSF6, IGSF8, IKBKE, IL10RB, IL13RA1, IL6R, IPCEF1, IRF1, IRF2BP2, ISCA1, ITCH, ITGAL, ITGB2, ITM2B, JUN, KLHL8, KRCC1, LACTB, LAMP1, LAMTOR1, LAMTOR2, LAMTOR3, LAP3, LAPTM4A, LAPTM5, LAT2, LDHA, LGALS8, LGALS9, LIMS1, LMO2, LPXN, LRP1, LRP10, LRP12, LRRC25, LY86, LY96, LYN, LYSMD1, LYZ, MAOA, MAP3K3, MAP3K5, MAPK14, MAPKAPK3, MBNL2, MBOAT1, MBOAT7, MCFD2, MCUB, MDH2, ME2, MEA1, MEF2A, MGST1, MGST3, MID1IP1, MILR1, MKNK1, MLXIP, MMP19, MNAT1, MOCS1, MPP1, MRC1, MS4A7, MTAP, MTCH1, MX1, MX2, MXI1, MYO1F, N4BP2L1, NAGK, NAIP, NAPSA, NBR1, NCF2, NCF4, NDRG1, NDUFA1, NDUFA3, NDUFAB1, NDUFB1, NDUFS6, NDUFS7, NDUFS8, NECAP2, NFAM1, NFE2L2, NINJ1, NLRP3, NMI, NOAZFP, NPHP1, NR1H3, NRN1, NRP1, NUDT7, OLR1, OPTN, OSBPL8, OSGEP, P4HB, PAM, PARP14, PARP8, PARP9, PDCD4, PDE3B, PDXK, PEA15, PEAK1, PECAM1, PGAM1, PGD, PGK1, PGM2, PGS1, PIK3C2A, PILRA, PLA2G7, PLEKHB2, PLEKHO2, PLSCR2, PLXDC2, PRDM1, PREB, PRELID1, PRKCD, PRODH, PRR5, PSEN1, PSMB10, PSMB8, PSTPIP1, PSTPIP2, PTAFR, PTGER4, PTPN12, PTPN2, PTPRC, PYCARD, PYGL, QKI, RAB5A, RAB5C, RAC1, RAMP2, RAP1B, RASA3, RBCK1, RBM47, RETN, RGS10, RGS19, RHOG, RHOQ, RIDA, RILPL2, RIN3, RIPK1, RNASE4, RNASE6, RNASET2, RNF144B, RNF149, RNF181, RP2, RXRA, S100A10, S100A11, S100A4, SAMHD1, SAP30, SCIMP, SCP2, SCYL3, SDCBP, SDHB, SDHC, SDHD, SELENOF, SELL, SEMA4D, SERP1, SGK1, SGK3, SGMS1, SH2D1B, SH3BGRL, SH3BGRL3, SHISA5, SIRPA, SIRPB1, SKAP2, SLA, SLAMF8, SLC11A1, SLC13A3, SLC15A3, SLC16A1, SLC25A19, SLC2A6, SLC35G1, SLC38A2, SLC44A2, SLC46A2, SMIM3, SNX10, SNX2, SOAT1, SOD2, SOX4, SP110, SP140L, SPG21, SPI1, SPTSSA, SQOR, SRI, STAT1, STEAP3, STING1, STX11, STX2, SULT1A1, SUSD6, SYS1, TAGAP, TALDO1, TAP1, TAP2, TARS1, TBXAS1, TCF7L2, TET2, TFDP2, TFEC, TGFBI, TIMP2, TKT, TLN1, TLR2, TLR4, TLR7, TM9SF4, TMBIM6, TMEM106A, TMEM150B, TMEM156, TMEM51, TNFAIP8, TNFRSF1A, TNFSF10, TNFSF13, TNFSF8, TP53RK, TPI1, TRAF3IP3, TREM2, TREML2, TRIM47, TRIM65, TSC22D3, TSC22D4, TSPO, TUT7, TWF2, TXNDC16, TXNIP, TYK2, UBE2D3, UGCG, UNC119, UQCR11, UQCRB, UQCRC1, UQCRFS1, URI1, VAMP5, VCAM1, VDAC1, VIM, VNN2, VPS4B, VSIG10L, VSIR, VSTM1, WIPF1, WLS, WSB1, XAF1, XDH, XRN2, YPEL3, ZDHHC20, ZEB2, ZFP36, ZFP36L2, ZFYVE21

Column: DataSheet_2.xlsx-c3-gene
Caption: as determined by Seurat’s FindAllMarkers, across all clusters. Complete gene lists are given in **Supplementary File 2**  Click here for additional data file
Genes (359): ABCA6, ABRACL, ACSL4, ACTR2, ACTR3, ADA2, ADCY4, ADK, AGGF1, AHCY, AKR7A2, ALDH2, ALDOC, ANP32A, ANP32B, ANXA6, AP3B1, APEX1, APRT, ARHGAP18, ARHGAP30, ARHGDIA, ARHGDIB, ARID1A, ARL2, ARPC2, ARPC3, ARPC4, ARPC5, ATIC, ATP10D, ATP1B1, ATP5F1C, ATP5F1E, ATP5MC1, ATP5MC2, B3GALT2, BAG3, BAZ1A, BFSP2, BIN1, BLOC1S6, BPI, BTF3, BTF3L4, BTK, BZW1, BZW2, CA2, CAP1, CAPNS1, CASP6, CCDC6, CCDC69, CCDC86, CCND1, CCR5, CCSER1, CCT2, CCT6A, CD1A, CD1B, CD1D, CD74, CDK2AP2, CETN3, CFAP36, CFL1, CGGBP1, CHCHD5, CHP1, CHPT1, CHURC1, CIAO2A, CKB, CLDN1, CLEC10A, CLEC12A, CLEC5A, CLIC1, CMTM3, CMTM7, CNBP, CNIH1, CNIH4, COPG2, CORO1A, COX5A, CREB5, CREBL2, CRIM1, CRYBG1, CTBP2, CX3CR1, CYB5R3, CYRIB, DBNL, DDB2, DDT, DDX21, DDX24, DKC1, DOCK10, DOCK8, DPYSL2, DR1, EEF1A1, EEF1B2, EEF1D, EEF1G, EEF2, EHF, EID1, EIF2S1, EIF2S3, EIF3A, EIF3F, EIF3G, EIF3H, EIF3L, EIF3M, EIF4A1, EIF5A, EMP3, ENO1, ERH, ESYT1, EYA3, F2RL2, FAM167A, FBL, FCER2, FGD2, FLOT2, FUOM, FXYD6, GAPDH, GBP2, GDI2, GLIPR1, GLRX, GMFG, GNAI2, GNB2, GSN, GSPT1, H2AJ, H3-3A, HCLS1, HK3, HNRNPA1, HNRNPAB, HPRT1, HSD17B11, HSP90AB1, ID2, IFI27, IFI30, IL16, IL1R1, ILF2, IRAK4, IRF5, ITGB7, IVNS1ABP, JPT1, KCNK17, KLF13, KNOP1, LAMTOR4, LCP1, LDHB, LFNG, LIMD2, LRRFIP1, LTB4R, LY86, MACROH2A1, MANBAL, MAP2, MAP4K1, MAP7D1, MAPK14, MATK, MBNL1, MDH2, ME2, MEA1, MED21, MFNG, MGST3, MIF, MLEC, MRC1, MS4A8, MYC, MYCBP, MYCBP2, MYCL, MYL12A, MYO1F, MYOF, NAAA, NACA, NAGA, NAPSA, NDUFS2, NDUFS5, NDUFV2, NEDD9, NEURL1, NIFK, NIPSNAP3A, NLRP1, NME2, NMT1, NONO, NOP58, NPAS2, NRN1, NT5C, NUCLEOLIN, NUP210, OAZ1, OTULINL, PA2G4, PABPC4, PAK1, PALM2AKAP2, PARP14, PARVG, PBX2, PCDHAC2, PDCD4, PDK4, PDLIM2, PDXP, PEA15, PEBP1, PFKP, PGAM1, PHPT1, PIGY, PIM3, PLA2G7, PLBD1, PLD4, PLEKHA5, PLEKHO1, PLXDC2, POLR2E, POLR2G, POLR2L, POP7, PPP1CA, PPP1R14A, PPP1R14B, PPT1, PRAG1, PRAM1, PRDX6, PRELID1, PRELID2, PRR5, PSMA6, PSMA7, PTGDR2, PTPN18, PYCARD, RAB24, RAC1, RAC2, RACK1, RARA, RASAL2, RASGRP4, RBM3, RETN, REXO2, RGS10, RGS19, RNF144B, ROCK1, RPA3, RPIA, RSL1D1, RTRAF, RWDD1, RWDD4, S100A11, SACM1L, SEM1, SEPTIN7, SET, SF3B6, SH3BGRL, SH3BGRL3, SH3BP1, SHQ1, SHTN1, SKAP2, SLC16A3, SLC20A1, SLC25A6, SMCO4, SMS, SNRPB, SNRPB2, SNRPD1, SNRPD2, SNRPD3, SNRPG, SNX17, SNX3, SPI1, SPINT2, SPN, SRI, STK17A, STOM, STX7, TBC1D9, TES, TIFAB, TIMM13, TIPE2, TKT, TLN1, TLR2, TLR3, TMA7, TMEM109, TMSB4X, TNFAIP8, TOMM6, TOMM7, TPI1, TPM3, TPM4, TWF2, TXNDC17, UBA52, UBE2E1, UBQLN4, UNC119, UQCC2, UTP14A, VAMP8, VASH1, VASP, VDAC1, VIM, VPS29, WDR43, WWC2, YBX1, YIF1B, YWHAB, ZC3H10

Column: DataSheet_2.xlsx-c4-gene
Caption: as determined by Seurat’s FindAllMarkers, across all clusters. Complete gene lists are given in **Supplementary File 2**  Click here for additional data file
Genes (657): A2M, ACOD1, ACSL4, ACSL5, ACSL6, ACTN4, ADAMTS2, ADD3, ADGRE5, ADORA2A, ADORA2B, ADSS2, AGFG1, AGTRAP, AHNAK, AIF1, AK2, ALCAM, ALDH2, ALDOA, ALOX5AP, AMDHD2, ANKRD22, ANO10, ANXA1, ANXA2, ANXA5, AOAH, APBB1IP, APRT, ARAF, AREG, ARF1, ARHGEF10L, ARID3A, ARID5A, ARL14EP, ARL4A, ARRB2, ARRDC4, ARSB, ASRGL1, ASS1, ATF1, ATF3, ATG3, ATP1A1, ATP1B3, ATP6V0E1, ATP6V1A, ATP6V1E1, ATP7A, BACH1, BAG3, BATF2, BAZ1A, BCL2L15, BCL3, BHLHE40, BID, BIN2, BMPR2, BNIP2, BNIP3L, BTG2, BTG3, BZW1, C1R, C2, C3, C5AR1, C5AR2, CALCOCO2, CALHM6, CALM1, CAPG, CAPN2, CARD19, CARHSP1, CASP4, CAST, CCDC69, CCDC82, CCDC88C, CCL3, CCL4, CCNL1, CCPG1, CCR1, CCRL2, CD14, CD300A, CD300LB, CD37, CD44, CD47, CD53, CD55, CD81, CD82, CD99, CDA, CDC50A, CDKN1A, CDKN1B, CEBPD, CEBPE, CERS2, CFD, CFP, CHCHD2, CHD1, CHI3L1, CHMP2A, CHMP3, CHP1, CHPT1, CISH, CLEC12A, CLEC4A, CLEC4D, CLEC4E, CLEC5A, CLEC7A, COLGALT1, CORO2A, COTL1, COX17, COX7A2, CREBL2, CSF1, CSF3R, CTDSP2, CTSF, CTSS, CXCL2, CXCL8, CXCR4, CYBA, CYBB, CYRIA, CYTH4, DAGLB, DAZAP2, DDIT4, DDX21, DEFB1, DENND10, DGKD, DHRS3, DHRS7, DNAJB1, DNAJB11, DNAJB9, DNAJC1, DNAJC21, DNAJC25, DOK2, DPYD, DRAM1, DUSP1, DUSP2, ECE1, ECHS1, EFHD2, EGLN1, EGR1, EHD4, EIF1B, EIF3J, EIF4A1, EIF4E3, EIF4EBP1, ELMO2, EMC3, EMILIN2, EMP3, ENO1, ENY2, EOGT, ERO1A, ETF1, EVI2B, F13A1, F5, FAM110A, FAM120A, FAS, FBXL5, FBXO38, FCER1G, FCER2, FCGR2B, FCHO2, FCN1, FDX1, FGL2, FGR, FHL3, FKBP1A, FKBP5, FLNA, FOS, FRG1, FTH1, FURIN, FXR2, FXYD5, G6PD, GABARAP, GALNT3, GAPDH, GBP2, GBP5, GCH1, GDA, GGT5, GK, GLIPR1, GLIPR2, GLUD1, GMFG, GNB2, GNG10, GNG11, GNG7, GOLGA7, GPCPD1, GPI, GPR65, GPR84, GPX1, GRAMD1C, GRB2, GRINA, GRIPAP1, GSAP, GSR, GYS1, H1-2, H2AC25, H2BC3, H3-3B, HACD2, HCK, HIF1A, HIVEP3, HK3, HM13, HMGB2, HNMT, HNRNPF, HP, HPRT1, HSP90AA1, HSPA1A, HSPA5, HSPA6, HSPB1, HYPK, ICAM1, IDI1, IER2, IER3IP1, IER5L, IFIT2, IFIT3, IFIT5, IFITM3, IFNAR2, IFT27, IGSF6, IGSF8, IK, IKBKE, IL10RB, IL13RA1, IL17RA, IL17RC, IL1B, IL1R1, IL1RN, IL6R, IL7R, INSIG1, IPCEF1, IQGAP1, IRAK2, IRF1, IRF5, ISCA1, ISG20, ITGAL, ITGAM, ITGB2, JUN, JUNB, JUND, KDELR2, KDM6B, KHK, KLF10, KLF4, KLHL8, LACTB, LAMP1, LAMTOR1, LAMTOR3, LAPTM4A, LAPTM5, LDHA, LDHB, LFNG, LGALS3BP, LGALS8, LGALS9, LILRA4, LITAF, LRP1, LRP12, LTB4R, LY96, LYN, LYPLA1, LYSMD1, LYST, LYZ, MANF, MAOA, MAP1LC3B, MAP3K3, MAP3K5, MAPK14, MAPKAPK3, MBOAT1, MBOAT7, MCFD2, MEF2A, METRNL, MGST1, MICU1, MID1IP1, MIDN, MKNK1, MLXIP, MOCS1, MPP1, MSRB1, MTCH1, MX1, MX2, MXI1, MYADM, MYD88, MYO1F, N4BP2L1, NAB1, NAIP, NAPSA, NCAPD2, NCF1, NCF2, NCF4, NCLN, NDE1, NDEL1, NDFIP2, NDRG1, NECAP2, NEK6, NFAM1, NFE2, NFE2L2, NFKB1, NFKBIA, NFKBIZ, NHERF1, NIBAN1, NIFK, NINJ1, NLRC4, NLRP3, NMI, NOAZFP, NOD1, NOD2, NOP10, NOS2, NOTCH1, NR4A1, NRP1, NT5C2, NUDT4, NUDT7, NUMB, OAT, OAZ1, OCSTAMP, OLR1, OPTN, OSBPL8, OSM, OSTM1, OXR1, P4HA1, P4HB, PADI4, PAM, PAPSS1, PARP8, PCMT1, PDE3B, PDE4B, PDP1, PDXK, PFDN2, PFKFB3, PFKFB4, PGAM1, PGD, PGK1, PGS1, PICALM, PIK3CA, PIK3R5, PILRA, PKM, PLAUR, PLBD2, PLEC, PLEKHO2, PLP2, PLSCR2, POLR2L, POMP, POR, PPARD, PPIF, PPP1R15A, PPP2R5A, PRDM1, PRDX5, PREB, PRELID1, PRKCD, PRODH, PSEN1, PSTPIP1, PSTPIP2, PTAFR, PTGS2, PTPN12, PTPN2, PTPN9, PTPRC, PXK, PXN, PYCARD, PYGL, RAB11A, RAB20, RAB5C, RAB5IF, RAC1, RALB, RAMP2, RARA, RASGRP4, RBCK1, RBM39, RBM47, RBPJ, RETN, RGS14, RGS19, RHOG, RHOH, RHOQ, RIDA, RILPL2, RIN3, RIPK1, RNASE4, RNASE6, RNF13, RNF144B, RNF149, RNF181, RNF19B, RNF41, RSPRY1, RXRA, RYBP, S100A10, S100A11, S100A12, S100A4, S100A8, S100A9, SAMHD1, SAP30, SAR1A, SCIMP, SCP2, SDC4, SDCBP, SDHB, SEC61G, SEC62, SELENOF, SELL, SEMA4D, SF3B1, SGK1, SH2D3C, SH3BGRL, SH3BGRL3, SHISA5, SIRPA, SIRPB1, SKAP2, SLA, SLC11A1, SLC13A3, SLC16A1, SLC16A3, SLC1A5, SLC25A16, SLC25A19, SLC2A3, SLC2A6, SLC35G1, SLC36A4, SLC38A2, SLC39A8, SLC44A2, SLC46A2, SMIM3, SNAI1, SNAPC1, SNRK, SNX10, SNX18, SOAT1, SOD2, SP110, SP140L, SPG21, SPI1, SPN, SPRYD3, SPTSSA, SQOR, SRGN, ST6GALNAC4, STAT1, STAU1, STEAP3, STX11, STX2, SULT1A1, SURF4, SUSD6, SVIL, SYK, SYS1, TAGAP, TALDO1, TAP1, TARS1, TBC1D14, TCIRG1, TESK1, TET2, TFDP2, TFE3, TFEB, TFEC, TGFBI, TGIF1, THBS1, TIFA, TIMP2, TKT, TLE3, TLN1, TLR2, TLR4, TLR7, TM9SF4, TMBIM1, TMBIM6, TMCO1, TMEM120A, TMEM150B, TMEM156, TMEM167A, TMOD3, TNFAIP3, TNFAIP8, TNFRSF1A, TNFRSF1B, TNFSF10, TNFSF13, TNFSF8, TNIP1, TP53RK, TPI1, TPMT, TRAF3IP3, TREM1, TREM2, TREML2, TRIB1, TSC22D3, TSPAN32, TSPO, TUT7, TWF2, TXNIP, TYK2, TYROBP, UAP1, UBE2D1, UBE2D3, UBE2L3, UBL5, UBXN8, UCP2, UGP2, UPP1, UQCRB, VASP, VCAN, VDAC1, VEGFA, VIM, VMP1, VNN2, VPS4B, VSIR, VSTM1, WBP2, WDR45B, WIPF1, WLS, WSB1, XAF1, XDH, XRN2, YPEL3, ZDHHC20, ZEB2, ZFAND2A, ZFP36, ZFP36L2, ZYX

Column: DataSheet_2.xlsx-c5-gene
Caption: as determined by Seurat’s FindAllMarkers, across all clusters. Complete gene lists are given in **Supplementary File 2**  Click here for additional data file
Genes (168): ACSS2, ACTN1, ADGRG5, AFDN, ALDOC, ANKRD26, ANKRD37, ARAP2, ARHGAP18, ARHGDIB, ARPC2, ARPC4, ASB2, ATP1B1, ATP2A3, AURKA, BEND5, BEX3, BFSP2, BHLHE40, BLOC1S6, BRI3BP, BTG2, CAMK1, CAPN5, CASS4, CCND2, CD101, CDCA7L, CLEC10A, CLEC3B, COL5A1, COQ10B, CPA5, CSF3R, CX3CR1, CYP2S1, CYP51A1, CYSLTR1, DENND5B, DFFB, DNAJB1, DNLZ, DNMBP, DUSP23, DYNLT3, EIF3K, ESYT1, ETV2, F11R, F2R, F2RL2, FAM167A, FCER1A, FGD4, FRMD6, FXYD5, FYN, GALM, GCNT3, GDI2, GLIPR1, GPR171, GSN, GSTM1, GSTP1, GUCY1A1, GUCY1B1, HHEX, HS3ST1, HSF2BP, HSPH1, ID2, IFITM1, IL16, IL1R1, ITGAD, ITGB7, JPT1, JUND, KCNK16, KCNK17, KCNMB1, KCTD11, KLRK1, LIMD2, LIMS1, LITAF, LRBA, LTO1, LY86, MAN1A1, MNMIP1, MS4A8, MTHFD1, MYBPC2, MYCBP, MYCBP2, MYO1D, NAGA, NCALD, NDUFV2, NEURL1, NR4A1, NRN1, NT5C, NUBP1, OAT, PAK1, PCDHAC2, PDK4, PEBP1, PIM3, PLEKHA5, POLA2, POLR1F, PPFIBP1, PPP1R14A, PRAM1, PRDX5, PRELID1, PRSS12, PTGDR2, PTPN22, PYGB, RAB24, RAD18, RASGEF1B, RGS1, RGS18, RINL, RNF157, RNF44, RPA3, RUNX3, SCAMP5, SH3BGRL, SH3BGRL3, SH3BP1, SHTN1, SLAMF9, SMCO4, SORD, SPINT2, SQLE, SSR2, ST14, STK38L, STOM, SUCNR1, SULF2, TBC1D9, TIFAB, TMEM219, TNNI2, TOMM6, TOMM7, TP53I3, TPK1, TSTD1, U2AF1L4, UBALD2, UNC119, UXT, VMP1, VSIG2, ZC3H10, ZFP36
